Gene lists read by software from the paper's tables and supplementary files (Rummagene). Names were converted to human gene symbols, whatever the organism studied; row order is not kept.

Genes (7): COL4A3, HPRT1, COL4A1, COL4A2, COL4A5, COL4A4, CDKN2A
Column: jciinsight-11-194759-s140.pdf-3-Case

Genes (1560): PPM1B, GYG1, OSTC, PSME2, AGTRAP, IRF2BP2, MME, CGN, AAK1, NDUFS1, SGCD, LIN7C, SAE1, NFKB1, THOC6, SMARCA1, ITGB1, SPCS3, STT3A, BAIAP2, PPIG, ACSS3, FNDC3B, GMDS, PTPN11, NUDT21, NDUFS5, CTBP2, CAMK2D, PCOLCE, TYRO3, EMC3, ACOT13, CBR3, DEPTOR, GOLM1, TKT, OSBPL8, TMED10, ALDH5A1, WRNIP1, ADSS2, ARPC3, PITPNA, ACAD9, ARPC2, SPTLC2, PDLIM2, GEMIN5, CEP135, MAD2L1, NRIP2, MTCH1, UBE2D3, CAPZB, CBX5, GLMN, LGALS1, NUTF2, OSBPL1A, ROBO2, MSI1, SERPINB9, DHX15, LONP1, ANXA2, PHGDH, PPL, HNRNPUL1, SLC35A4, NOVA1, DPM1, STAT5B, LACTB2, GADD45GIP1, LEMD3, MRPL16, IPO9, RELL1, CLYBL, MRPS31, G3BP1, USP5, TJP1, CDC73, LAMTOR2, RPS20, SPATS2L, ACIN1, EFNB3, ATP2B4, ANXA6, FARSA, CACNA2D2, MRPL3, GGCT, CARM1, TMSB4X, HCCS, DCTN4, ACAT1, COL3A1, UBA2, RRM1, SLC7A5, G6PD, IQGAP2, PEX11B, HIBCH, PEBP1, YIF1A, NDUFS4, CPSF6, PTPRG, TM9SF2, COL21A1, EMC2, NFU1, NSDHL, PDLIM4, FYN, ACOT9, ACSL1, NDUFB7, CORO1C, EPPK1, TMEM87A, CRMP1, SLTM, GPC1, ACSF3, FKBP3, FLOT2, NDRG3, STRA6, RBM3, FUCA1, NXN, TOM1L2, CRYZ, PITHD1, PTPN1, IPO7, FBL, COL6A3, GCHFR, ARL6IP4, NDUFV1, COX6C, TM9SF3, CD59, MTAP, TBCE, PAFAH1B3, RPL17, LGALS3, COL11A1, RPL3, CALD1, TSPAN6, DNAJC11, APRT, TMED2, GOPC, ETFDH, FLNA, CRABP1, RBM15, GNB1, ZNF362, USP10, PAFAH1B2, COL7A1, HNRNPC, APOE, PRPF40A, SIAE, CYFIP1, CLEC18A, KIRREL1, PSMD10, GLDC, HAGH, DBNL, DDT, CNPY3, SERPINB6, HNRNPDL, TMED1, ABCB6, SEC24D, CLIP2, MRPS27, HDDC2, HEPH, COPE, GSTP1, MTDH, CTSC, HNRNPA3, RPLP2, TRIR, MVD, PMVK, CTPS2, BCKDHA, VCAN, PPA1, TFAM, NUDT4, ACOX1, NEDD4L, FIBP, PTBP2, CELF2, RPL15, MGST1, COLGALT1, RPL35A, PRPSAP2, PMM2, ATP5PD, BHMT, RDH10, FKBP7, TAF15, ACY1, MT-CO2, AK4, MTHFD1, CD2AP, CKB, TPM1, JPT1, PDZK1, TGFBI, ST6GALNAC3, CXADR, SSR4, ITM2C, DUT, ARIH1, GAMT, MRPL1, TRIQK, NDUFAF2, H2AC14, NDUFB9, PGLS, PDHX, FERMT2, RAB14, ARPIN-AP3S2, DUSP23, PLEC, GNB2, HSPG2, NUP37, TPM4, TMEM119, KBTBD11, BCAM, RMND1, SH3GL1, COL6A1, SMARCA5, MDH1, DLST, LSAMP, HMGCL, CDK5RAP3, GUCY1B1, TLN2, DDX18, RPL19, RPS27L, PPP2R5E, PSAT1, LTBP4, FZD2, LGALS2, NDUFA6, RPL29, STMN1, CWC22, SPTBN1, ISYNA1, DHRS7B, LSM14A, ECH1, ACOT1, CAP2, HPCAL1, TRAP1, TMEM245, HIC1, MT-ATP6, EIF5, NCBP3, PLIN2, MT1H, ALDOC, CAPNS1, PFN2, AEBP1, YWHAH, PCCB, PTGIS, NDUFA9, PEX14, RAP2C, DCTN2, FAM32A, PHB2, CSRP1, CBFB, RPL8, REEP3, FLRT3, IDH3G, C1QBP, STRBP, UMPS, DKC1, NANS, TUBA4A, FABP5, MED15, DHX9, FUBP3, VMA22, PSMA4, BCLAF1, FKBP1A, FABP3, PALM, TGFBR3, EMC1, AIDA, PARD3B, B3GLCT, SULT1A1, AMT, SRSF5, ATP5F1B, PITRM1, MRPL43, RPL26L1, COA6, EZR, ARPC1A, RRBP1, RPN1, CYC1, ANXA4, PAFAH1B1, SRSF9, MCM3, KTN1, SERPINH1, ARMCX3, TMEM41A, HSPA9, VIL1, HSP90AB1, RBBP5, LMNA, RNF170, RPL27A, TIMM13, MEIS1, PRKCA, RIDA, DNAJC13, MPC2, PLPP3, ACTG1, NDUFA7, ACADM, LAMA5, PDLIM5, YWHAQ, ACTR1B, P3H2, GDI1, CCDC47, RANBP2, MPDZ, FBLIM1, COL5A1, PSIP1, NTPCR, AUH, GPD1, SUCLG2, ABHD12, MAN1B1, ASL, WARS1, ELMO2, NCALD, MFAP1, FIP1L1, MRPL44, ANXA5, NHERF2, DCN, COL5A2, ATP5PB, UBE2E3, BLMH, CERS2, UBQLN2, TOP1, ACO2, HVCN1, NDUFA11, PGRMC1, RCN1, GBE1, ARMC10, ITM2B, BRD2, IGFBP5, H1-10, SNTB1, PCYOX1, NOL4L, PTGR3, ANK3, ESYT2, FLRT2, PRKAA1, SLC25A5, ACTR3, NDUFS6, RANBP1, ACTA2, TBCD, TSPO, STT3B, MSI2, DPYSL5, TUBB, EPB41L2, PHB1, ENDOG, PRMT6, NDUFV2, HM13, TMED9, ERLIN1, GLYR1, GBP1, DPP4, FBLL1, SWAP70, MOGS, RSRC2, TAGLN3, CSNK2A1, EPHB3, SCFD2, NEK9, TMEM263, LNPEP, SUPT16H, F11R, TAGLN, CPNE1, SLC2A3, PSMA5, GNB4, CLU, GPSM1, SCO1, ERBB2, CELF1, EHD4, CDH11, CD46, SYNPO, CAMK1D, GPX8, SLC37A4, MSH6, DCXR, ACTN4, ITGB3, RCN3, IDUA, MFAP2, LSS, SMC1A, EXOSC3, ADD3, OGN, HNRNPH2, SRSF6, PYCR1, MRPL33, ALDH6A1, ANXA3, MRPS34, COPG1, ERLEC1, PLRG1, WFS1, ACADSB, CYB561D2, PFDN2, SDHB, B2M, BUD31, TBC1D13, SBSPON, GAS1, ACO1, LAMC1, BCL7A, BCAT2, NENF, MAP2K6, PURB, DCTPP1, OS9, SAMM50, CDK5, CACNA1A, SLC25A11, ZNF24, TOR1AIP1, UFL1, PCBP2, CHLSN, PALM2AKAP2, ALDH4A1, MRI1, SIRT5, GOLGB1, MAP4, KMT5C, SCARB2, KRTCAP2, MAP1LC3B, TFRC, ECI1, COX7A2, TRMT10C, PSMA3, RAB25, CAMK4, TARS1, SOD1, GM2A, PRNP, NUMA1, AIF1L, PNP, PGM3, MAPKAPK2, FDFT1, LRP2, NIBAN2, STOML2, EIF3B, NIPSNAP3A, SNX27, MAP1B, MCM4, TOMM70, ITGA9, FMR1, CS, ALPL, CNN2, MFGE8, HMGCS1, TMEM43, GCDH, EDNRA, HSPE1, CLIC4, BCAT1, PODXL, DOCK1, HSDL1, MRPL19, MRPS25, ATP6V1C1, DDX39B, GFUS, PCK2, EEF2, RPS27A, SUCLA2, LRP1, PGM5, MRPS5, KHSRP, MCU, SH3BGRL, ARL2BP, GPC4, PDLIM7, GHITM, CRTAP, TBL1X, GPC3, LGALS3BP, CCNK, AK2, COX5B, CMAS, FTH1, CIRBP, IRGQ, GLO1, RPL13A, SORD, RPL18A, AKAP12, PPHLN1, ITFG1, SENP7, BAG2, RHOA, ITPA, MT-CO1, ATXN10, THOC1, CRELD1, SPART, WIPI2, WDR1, MT-CO3, ASPN, SLC2A1, NDUFB3, SEC23IP, WASHC4, OPA1, RAB7A, MRPL38, DNAJC19, RRAS, NASP, PHPT1, NUCKS1, CPT2, HP1BP3, GLB1, ESD, COXFA4, NHLRC3, CFL1, HPRT1, DDN, SCAMP4, HNRNPH1, TRMT112, CRABP2, OCIAD1, OXA1L, ACTN1, ALCAM, ATP6V0A1, MYADM, MRTFB, LSM14B, MIF, KGD4, FKBP9, MAGED2, PTK7, ERLIN2, SMIM1, CALB1, ABCE1, NME3, DSG2, SPOCK2, PACSIN1, EPHB2, HSPA12A, RPS8, LAMTOR3, RMDN1, THYN1, PCSK5, SCCPDH, RPTOR, ATP5F1C, ATP6V0D1, TMPO, SCAMP1, LARP7, HACL2, TUBA1A, PCNA, MMP23B, CYB5R1, PSPC1, COPB2, TUBB4A, PTPRO, IQGAP1, VAT1L, GSPT2, TPR, MYOF, ATP1B1, POLD3, ACAA1, CLINT1, GOLIM4, FIS1, BGN, RAN, LLGL1, RAB24, PPM1G, LSM2, FREM2, LAMP1, CYB5R3, PFN1, TMED4, MYO1B, LEMD2, NAGK, MCM2, CDC5L, DNMT1, CANX, NUP153, CPT1A, CBR1, NECTIN2, ZFR, CAD, NAE1, RPL4, DCPS, FAH, IPO4, NDRG1, IMMT, SNRPC, RPL31, CTPS1, EPB41L5, LUM, SSRP1, BPNT2, MACROH2A1, NECTIN1, CHCHD4, GART, SUPT6H, AGPS, MYLK, DTNA, TUBB2B, SLC25A20, SLC16A3, LXN, YLPM1, HNRNPD, TMED5, KIAA1210, MRPL13, PBX1, MTX2, UQCR10, DSP, EMILIN3, ZFPL1, ELAVL1, ARF6, ACADS, XPNPEP1, PSMB4, SELENOT, CDK7, ACTC1, ENDOD1, ZYX, SLC25A24, GLS, SYK, COTL1, GRPEL1, JUP, CORO2B, RPL9, UQCRC1, AIG1, GALNT2, LAMP2, TUBG1, PAPSS1, THY1, VAPA, SESTD1, IGF2BP1, SLC25A1, PRPF8, CAPN2, YTHDC1, DSTN, COL12A1, DHX30, VDAC3, MGST3, P4HA1, MAGI2, PSAP, BCL10, TARDBP, UBXN1, DDAH2, TOR1AIP2, DLAT, TBC1D4, LPAR1, NUDT1, CENPB, SORBS3, ABHD16A, DGLUCY, LAMTOR1, ATP9A, ATP5F1A, DHX16, KLC1, RAB6B, RAC1, ATP5F1D, AKT1, CD81, TMED7-TICAM2, STAT6, CTNNBL1, DDX5, STAT3, CEP170, TMBIM6, ITGA6, GFPT1, ATP5MF, U2AF1, SNX4, CLTB, NUCLEOLIN, NDUFS7, GNAI3, FMOD, RP2, PLIN3, HSPA12B, TBL2, PGD, MRPL14, PDK3, SLC3A2, RHOC, PPID, RPL24, ALG12, FAM162A, ROMO1, CNTFR, NAA50, AMACR, SFXN1, G3BP2, TUBB6, TRAM1, AKR1A1, LARS1, SNU13, ATAD3A, HAT1, FBN3, DECR1, NF2, CLPX, DDAH1, DDB1, SMARCD1, SORT1, CTSB, POSTN, CHMP5, CRAT, ACBD3, SH3GLB2, MYBBP1A, FMNL2, ARHGAP28, RPL10A, LDAH, ACSF2, SDC3, FHL1, NCSTN, SDHC, TWF2, COL6A2, NFIA, POLDIP3, NOMO2, ATP6AP1, HNRNPUL2, UBE2O, UBFD1, SCRN1, MAOB, MBOAT7, PON2, PDGFRA, ANXA1, NTM, HINT3, SPTAN1, M6PR, MGST2, LAMB2, ACSS2, HMGA1, PLS3, SDHA, TBL1XR1, SPINT1, PGM1, ATP13A1, GPHN, HTRA3, RNPEP, VAPB, SSR3, MAP2K1, EEF1A2, POGLUT2, LETM1, MARCKS, SQOR, DBN1, BPHL, RBP1, SCRIB, CLDN3, SYNE3, PSMB3, SFRP1, SRP19, HNRNPR, CCAR1, ADH1B, SNCA, KANK2, ELMOD2, MRPL39, AK1, PSMA1, MVK, EFNB1, PGAP1, USO1, AGRN, TOMM40, MECP2, KYAT1, SSR1, SAFB, ATP1A1, GYS1, TIPRL, HNRNPL, NEFM, MANF, P3H1, PRUNE1, CALU, CARS1, PDPK1, CRB2, MRPL24, PTGES3L-AARSD1, DHRS1, LYPLAL1, ARHGDIA, GMPPA, FHL3, MCCC2, MBLAC2, MRPS16, TALDO1, RBM39, ZNF687, SULT1E1, PITPNB, NHP2, HSD17B4, IGF2R, PRCP, SKIC2, NID1, MIOS, RALB, H6PD, SMYD3, COX4I1, HSDL2, MACF1, CLPTM1L, ILK, ALPK3, ACSL3, PKP2, CBR4, NCAM2, DNAAF5, CDC50A, EWSR1, NCAPD2, GDI2, TAGLN2, WLS, AGPAT3, EEA1, GNA11, PALS1, RBM14, POLD1, FLNC, ETHE1, PREP, APOO, CSRP2, HNRNPH3, PDE5A, INTS4, SELENBP1, ACOT7, TPBG, AP1M1, COIL, TST, DFFA, FBLN1, NDUFB6, DCTN1, AKR1B1, PFAS, PPAT, MTHFD1L, EEF1A1, TMEM192, TINAGL1, UCHL1, SNX3, APPL2, ATP6V1A, ECHS1, THRAP3, DHX8, NDUFS8, LTA4H, LRPPRC, BEND7, CTSL, RAP1GDS1, ARHGEF1, ARPC5L, SERINC1, TMEM70, NONO, TRIP13, CNRIP1, PLCG2, PRPF3, ISOC1, SLIRP, EXOSC8, DCTD, DAZAP1, ETFB, ARF4, TNS3, REEP5, YKT6, RBMX, TUBB8, RDH11, PPP2R5D, PDHB, HNRNPM, MCCC1, SRSF4, DVL2, RFTN1, NME1-NME2, UGDH, CTNNB1, GPX7, UBA6, GLUD1, DBT, EML4, MAOA, EFTUD2, EPRS1, UGT3A1, STX7, PARVA, TMEM205, CDC42EP4, DAXX, ITGA2, FDPS, FHL2, NAGA, ACTB, COL16A1, MATN2, SACM1L, MRPL17, SLC25A13, ANPEP, VCL, H1-0, PALLD, ACTR1A, NDUFB4, SRSF2, RAB21, CYGB, VAMP8, CNTNAP1, GSTM2, THSD7A, NT5C2, STK38, MYH10, NDUFS2, LASP1, TM9SF4, ATG3, EHD1, PRRC2A, SLC38A10, PRPS1, MEX3D, NHERF1, MOXD1, VDAC1, GOSR2, GBA1, GALM, AFG3L2, MYH3, AP1S1, ZNF326, NPHS1, FKBP5, PBLD, PICALM, TUFM, DDX54, FASTKD4, CMBL, NPM1, CAPG, SYNPO2, RRAGA, ADA, OGA, DYNC1LI2, FDXR, ARF1, CNN3, BRIX1, NME4, TUBB3, CDK6, MAP7D1, PSMA7, FLNB, CRYAB, RPA1, IFT25, CAPZA1, ENPEP, BANF1, HINT1, SCAMP3, GATD3, FLOT1, DDX17, GNAI2, MDK, MARVELD1, CDK2, EPS8L2, SVIL, ITGA3, LZIC, ITGAV, RPS28, CISD2, MSH3, TES, RCC2, PDIA5, FXR2, NDUFB10, MCM6, ARPC4-TTLL3, CLPP, RPS10, RPN2, CROCC, KRAS, UQCRC2, SZRD1, PDHA1, ILF3, PARD6B, ENAH, VAT1, SEPHS1, JAGN1, ECI2, PCCA, FUS, RHOT1, NCLN, CSTF2, HSPB1, ADGRA2, TMEM63B, CYB5A, PRPS2, TECR, FKBP14, TCF25, GLIPR2, NUDT3, GPAA1, BCAP31, B4GAT1, STXBP3, C11orf68, CLDN11, CAND1, PLOD2, DDI2, AFDN, KCTD12, PRKCI, SUCLG1, GLOD4, SHTN1, CHMP6, CAPN1, NEBL, MRTO4, LGMN, SNRPG, CYFIP2, RELA, AIFM1, ATP6V0C, MAVS, MXRA8, OGDH, FAF2, MIA2, LRRC17, DAG1, NDUFA13, DPYSL2, UBE2V2, CTSZ, SLC25A3, NKTR, CHD3, MTX1, ACAA2, ISG15, SELENOH, ABHD11, UQCRFS1, DPYSL3, ABCD3, MCM7, ERH, H3-7, RPL6, DYNLT1, STXBP2, DNM1L, TBCB, GPHRB, PLTP, AGMAT, MRPL37, POGLUT3, RBM17, ALDH1A2, VSNL1, EMILIN1, SEC24B, BIN1, CNOT12, COL1A1, IGFBP7, ACAT2, GNPAT, GLG1, KRT18, HSPH1, BLVRA, ANXA13, PPIF, HNF4A, NDUFA10, EPHX1, CD200, LAMA1, SEC61B, GATM, PCBP1, RHOT2, LARS2, CSK, SFXN2, PABPC1, CGNL1, MAP1LC3A, TMX1, GPX1, GLUL, LCLAT1, NOL9, SFPQ, AARS1, CASP3, PSMD14, C7, TXNDC5, LYAR, OLFML3, CRIP1, UBLCP1, ADH5, NAPRT, TXN, CDS2, IGF2BP2, GFRA3, DCAF8, AHSA1, GSTO1, NOP56, INF2, BAX, ZSWIM9, IGLON5, HSD17B11, PGM2L1, GNPDA1, RPL32, SLC30A1, NUP210, LMCD1, SPINT2, KDM3A, LIG3, UBL5, CPD, SRSF1, SNRNP70, PFKP, HADHA, HNRNPA2B1, THOC2, TAX1BP3, PC, TMEM106B, NFIB, PTGFRN, GAR1, NADK2, PEX5, SLC27A3, COL1A2, LUC7L3, NOP58, ENPP1, NCAM1, COX6B1, CD109, DLD, MYO6, BSG, DARS2, FAM114A1, ERG28, TEX10, NUCB1, STK26, AP1G1, ATP5PO, NIPSNAP1, LSR, MRPS18B, SLC25A4, HDHD3, PRKAR2B, CBX3, FBN1, PMPCB, RDX, IARS2, PSMB1, MTCH2, NES, RIC8A, FKBP10, UQCC1, PRELP, TUBA1C, ASS1, MIX23, COL14A1, TPP1, CTSD, DDRGK1, BCL2L1, SCP2, ADISSP, TM7SF2, ARPC5, SNRPE, CUL4A, NUDCD3, MRPL47, MOV10, FN1, PSMA6, SRSF7, MRPL41, ZNF638, CENPV, NAPA, NDUFB11, FAP, XXYLT1, PSMB5, ATAD1, HADHB, VPS28, IGF2BP3, WBP11, XRN2, CUL4B, NDUFA8, MT-ND2, PDCD5, ATPAF2, RPLP0, FASN, SDF4, HSPA4, PDAP1, EBNA1BP2, VPS53, HRC, TPPP3, NRM, GNAO1, CISD1, SRRM1, TPM2, ISLR, GTF2I, TKFC, MALT1, MAGT1, ATP5MG, MATR3, PXDN, VIPAS39, QDPR, MOB1A, SARNP, AAMDC, SEL1L, VDAC2, CENPC, RPL14, DGAT1, NDUFA12, HMGB1, ATP2C1, RPL7, SNRPD2, UQCRB, YARS1, EIF3G, DAD1, NNT, PAICS, MCM5, UBE2K, MYEF2, SDCBP, SPRYD4, GTF3C2, ENTPD5, UFSP2, PARK7, NPHS2, ARAP1, NUP98, OXCT1, AKT1S1, ETFA, TRIM23, SLC27A2, MRPS22, IPO8, CLIC5, THSD4, LBR, SRM, APPL1, EIF4G3, CAT, CYP1B1, RAB38, TP53I3, WNT1, TUSC3, HTRA1, FBN2, SH3PXD2B, ECHDC3, RPL13, DPY19L3, LOXL2, FZD1, SNRNP40, PRTFDC1, PYGL, FXR1, ACADVL
Column: jciinsight-11-194759-s143.xlsx-Supplemental_Table_3-Unnamed_6

Genes (1131): HNRNPH3, CENPV, PSMB3, RBP1, ZNF687, ACO2, CBFB, STXBP3, FBN3, PRNP, LCLAT1, CBX3, IGF2BP3, GATM, RCC2, ALCAM, PRPF8, CPNE1, PDE5A, NCLN, PON2, LSM2, MAD2L1, TMSB4X, CMAS, FZD1, TST, FBL, SMARCA1, PKP2, SLC2A1, TEX10, PRRC2A, FNDC3B, GYG1, SCRIB, AIG1, CAPN2, RPL35A, CORO2B, DNM1L, FHL1, LYPLAL1, SORBS3, LTBP4, TJP1, BCAT2, HMGA1, DBN1, RAB7A, TM9SF4, POSTN, GPX8, H1-10, LGMN, MAP7D1, MRPL3, EPPK1, UQCR10, CERS2, ATP5F1C, SNRPC, SELENOT, BAIAP2, POLD1, RHBDD2, SEPHS1, CD81, FLRT2, CBR4, BEND7, EEF2, CRIP1, RPL6, MYBBP1A, TFAM, B4GAT1, BCL2L1, AKAP12, TMEM106B, CTPS2, PPID, RPL4, NDUFB10, DLD, ATP6V0D1, ADA, NENF, IPO4, LSM14A, RPS20, SMARCA5, PGM5, MTHFD1, COL16A1, LNPEP, PPAT, UBA2, ACADS, GSPT2, ALPL, STMN1, GDI1, LACTB2, SCAMP1, SGCD, FLOT2, ITGB1, OS9, TSPAN6, ABHD12, GCHFR, ARHGEF1, PEX11B, AGRN, NOP56, BIN1, OGA, TBC1D13, CWC22, TRIM23, RNF170, FAM32A, FDFT1, NCAPD2, NDUFV1, CAPN1, CDC73, CLYBL, MAGT1, MRPL1, PALM2AKAP2, TFRC, CUL4B, YWHAH, SLC30A1, BCL10, ETFA, USP10, GPX1, HNRNPD, PACSIN1, MRPS5, RHOC, SPTAN1, MGST1, AK2, UQCRB, ROMO1, MRPL13, FAH, ARPC3, LSM14B, AMACR, TUBB6, PAFAH1B1, VAPB, HNRNPH2, PDLIM2, GLB1, ASL, ERLIN2, SLC38A10, SCARB2, BUD31, ITGAV, SDHA, ATP5F1D, TBCE, CNN2, ATP6V1A, B3GLCT, COX4I1, HDDC2, SDHC, NFIB, TRIR, TOMM40, CBR1, APOO, TUSC3, WARS1, GPD1, PRPS2, CAPZB, SAMM50, SEL1L, MCCC2, LTA4H, CD59, CHLSN, IPO7, SH3GLB2, NDUFS2, GPX7, DDX54, MRPL44, NAPA, TUBA1C, FBN1, ROBO2, PSPC1, RPL10A, PLIN3, GLIPR2, VAPA, ZNF24, MRPS34, CCAR1, LETM1, PITRM1, PGM2L1, PODXL, NDUFB3, M6PR, IQGAP1, CHMP6, LAMTOR2, MRPL19, POGLUT3, LZIC, COL6A2, DCTPP1, STT3B, LSAMP, INTS4, COL6A1, SCO1, FERMT2, SDF4, PTGFRN, RPL9, TCF25, GPAA1, DDI2, SLC3A2, PYGL, HDHD3, MRPL24, DHX30, ATP5PO, PFN1, TAF15, SPCS3, SFXN1, PMVK, APOE, CNTFR, MOGS, FAM114A1, GMPPA, PSMA6, MRPL37, MMP23B, IARS2, ARAP1, ISG15, MANF, ITM2C, LRP1, OGN, FKBP3, REEP3, ACADSB, KMT5C, TOR1AIP1, PDLIM4, AIDA, ABCB6, SHTN1, SPRYD4, ANXA6, BLMH, SLIRP, PSMD14, DCXR, COL1A2, MRPS22, PRTFDC1, HEPH, ENTPD5, C1QBP, ITPA, NDUFV2, ENAH, LAMP1, ATG3, COL21A1, SRSF9, ACADVL, FBLIM1, NDUFA9, MAOA, RMND1, LEMD2, CDK5, RDH10, THOC1, GCDH, SQOR, COPB2, ECH1, RCN3, FASN, LEMD3, LRPPRC, OLFML3, LAMB2, PDGFRA, SPATS2L, BCAP31, SFXN2, EEA1, PPHLN1, SORT1, RPL18A, AKT1, CANX, RRM1, MAP2K1, RAB14, NHERF1, NNT, SFRP1, CSTF2, CYC1, DDAH1, MRPL47, NOL4L, NHP2, IFT25, SIAE, PEX14, ACSL3, MOV10, PCSK5, CNOT12, SAE1, ALDH5A1, CELF1, ECHS1, C11orf68, THOC2, CENPB, PLRG1, SYK, CEP170, FLOT1, MRPS27, TMBIM6, SLC25A5, ACOT7, CLIC4, TALDO1, ANXA13, IMMT, EPS8L2, HSDL2, PLEC, SDCBP, GUCY1B1, RHOT1, UBLCP1, FABP3, CNN3, PDAP1, CPT1A, CS, CGNL1, ATAD1, STAT6, G6PD, ELMOD2, SIRT5, ARPC1A, TPBG, RAP2C, ATP9A, DBNL, BCLAF1, RPN1, GAR1, DPYSL5, WNT1, CARM1, BCAT1, TAGLN2, DOCK1, SULT1E1, HNRNPA2B1, CMBL, UBXN1, CRMP1, SEPTIN2, CLEC18A, CTNNB1, ACTR1A, KRTCAP2, DPYSL2, GNAO1, DAG1, MRPL39, CRAT, XRN2, TMEM70, NDRG3, TMED4, ZFR, NPHS2, RPL29, MME, UBE2O, NADK2, HRC, DNAJC19, CLPTM1L, SLC25A3, AGPS, MRI1, SCP2, AUH, AARS1, MCM7, COL12A1, MCM5, CRABP1, ACTN4, LARP7, SLC27A3, NDUFAF2, NCAM2, RAP1GDS1, HSPG2, GART, ALDH4A1, AGTRAP, ACTC1, ZNF326, MIOS, PXDN, IRGQ, COPE, ATP1B1, FDXR, MTDH, ITFG1, MAVS, COTL1, NEDD4L, HVCN1, SNRPD2, PSMB4, CAD, NDUFB7, RHOT2, B2M, TUBA4A, RPL31, COIL, CD109, SCAMP3, BGN, THY1, LAMA1, SYNPO, CPVL, TRAM1, CD2AP, ILF3, MBOAT7, ARMC10, SELENOH, ITGA3, RPS8, PLPP3, VDAC2, HTRA3, ARMCX3, NUP210, HAGH, TMED5, CLTB, CLINT1, MSH3, TMEM192, GM2A, COL11A1, TGFBR3, SLTM, NDUFB6, CALB1, GTF3C2, PGM1, ZSWIM9, FKBP5, LMNA, HP1BP3, H6PD, TXN, STT3A, DHX16, DCPS, TLN2, TMED9, IPO8, DLST, COX7A2, COX6B1, ELAVL1, RPA1, PURB, MRPL41, SUPT16H, RBM3, MFAP2, RPL19, PAICS, SEPTIN11, COX6C, ACOT9, IGF2BP2, SNTB1, FKBP14, MRPL33, DUSP23, CSRP2, PRPSAP2, DARS2, PLS3, IGLON5, ZYX, YKT6, RBM17, AP1G1, KGD4, ETFDH, PTPRG, SNRPE, SLC25A20, RDH11, EFNB3, HAT1, DYNLT1, THSD4, HSD17B4, CNPY3, XXYLT1, CPT2, TRIQK, EMC3, CYB5A, NT5C2, NDUFA11, CDK6, BAG2, MOXD1, LRRC17, NRIP2, AGPAT3, ARPC5L, OCIAD1, NOVA1, PREP, GRPEL1, TRIP13, DPY19L3, MRPS16, GLG1, ABHD11, FYN, FMR1, DDN, SDHB, KBTBD11, HACL2, CD46, VCAN, NDUFA8, RELA, CXADR, SPTLC2, EPHX1, NF2, TMEM205, KDM3A, MFAP1, SMIM1, PFAS, CPSF6, PFDN2, LSR, DHX8, DHX9, MAP1LC3A, LYAR, CTBP2, ACAT2, SRRM1, LGALS1, CCNK, PTBP2, MSI1, PSMB1, TMED1, MPDZ, NDUFS4, ISOC1, AMT, DCTD, PLTP, CTNNBL1, NDUFS5, PRCP, PPP1R18, SLC25A11, LONP1, LAMP2, MTAP, PDIA5, CLPP, PHB2, APPL1, SNX4, PSMA5, GLDC, FIS1, RNPEP, ST6GALNAC3, DSG2, CYFIP1, CHMP5, MIF, PITHD1, EPB41L5, EMC2, LGALS3BP, ATPAF2, SRP19, MCU, NAA50, IQGAP2, SSR3, MTX2, COL1A1, IDH3G, ARIH1, CACNA1A, MTCH2, ACOT13, FIBP, NFU1, SSRP1, NSDHL, PSIP1, ACAD9, SLC35A4, ADH5, ITM2B, ERH, KIRREL1, VAT1, TIPRL, ZFPL1, CTSC, LGALS2, IGF2R, DDB1, TOMM70, ADISSP, IPO9, AHSA1, LLGL1, LBR, RPL14, AGMAT, MECP2, DFFA, FUCA1, DDRGK1, NXN, NDUFA12, MYEF2, COL5A1, MXRA8, VMA22, EMILIN3, SSR4, MCM6, OSTC, TINAGL1, FBXO17, HM13, FXR1, EIF5, TECR, GPHN, RPS28, CTSZ, GNA11, MPC2, MRPS25, RMDN1, MFGE8, MGST3, CISD1, JUP, SWAP70, FAM162A, TBCD, LAMTOR3, IGF2BP1, TMEM63B, ATP2C1, NIPSNAP1, ARPC5, FMOD, NDUFA13, UBL5, DLAT, SPINT1, GOLIM4, TAX1BP3, SDC3, PLOD2, CENPC, TPPP3, CRYZ, CLDN11, QDPR, HNRNPL, ETHE1, BLVRA, MVD, PRMT6, TM9SF2, HADHB, DEPTOR, LUM, PCNA, TUBB3, ATP6V0C, NDUFB11, H1-0, PDHB, APRT, EHD1, LGALS3, DAXX, HINT3, GNB2, TRMT10C, SCFD2, WRNIP1, TUFM, GNAI3, SZRD1, ABCD3, CYB5R3, ACTN1, ARL2BP, SEC24D, BRD2, ARF4, FKBP7, LRP2, BPNT2, SLC37A4, NID1, CUL4A, CGN, UBQLN2, PRPF3, GLMN, NUTF2, ATP5MG, NUCLEOLIN, TMEM263, HSPH1, LASP1, C7, MRPS18B, VIL1, MRPS31, ACTR1B, DKC1, DCN, NUP37, H3-7, MRPL14, OPA1, ANXA3, CRELD1, MSI2, PSMA3, CCDC47, DNAJC13, REEP5, JAGN1, STRA6, UFSP2, SMARCD1, OSBPL1A, ADD3, DCTN4, NUCB1, DNMT1, GADD45GIP1, NDUFS8, CD200, PDLIM5, DPYSL3, JPT1, LDAH, NECTIN2, ISYNA1, APPL2, PPM1G, KANK2, DNAAF5, DHRS1, LAMTOR1, NRM, LARS2, TOR1AIP2, RAB38, FBLN1, PGAP1, FUS, GNPAT, CDK5RAP3, HSD17B11, MARVELD1, PDCD5, PDLIM7, ESD, NUMA1, CNRIP1, LIN7C, EHD4, IDUA, PSMB5, P4HA1, MYADM, PEX5, FREM2, VDAC3, YIF1A, FBLL1, GFUS, PDHX, CAMK1D, PGRMC1, FASTKD4, SRSF7, RBBP5, UMPS, TBCB, HTRA1, IGFBP7, FXR2, PSAP, FAP, SPINT2, SCAMP4, CIRBP, ASPN, FBXW4, MIX23, UFL1, TAGLN3, NDUFB4, ADGRE5, ENPEP, SLC25A13, MATN2, LAMC1, CAPZA1, AAMDC, PFN2, UQCRC1, INF2, GBE1, TM7SF2, MTX1, PPL, EMC1, CDS2, ANK3, COXFA4, TOM1L2, MCM2, RPL8, SENP7, FDPS, GOLGB1, ACBD3, CYP1B1, NUDT3, SBSPON, ACOX1, CHCHD4, COA6, LSS, GPC1, LMCD1, CHD3, RP2, PPM1B, ACSF2, RPN2, PRKCI, CYB5R1, PSAT1, CRABP2, NDUFA7, NDUFS7, ITGA9, TMED10, RAB25, DBT, STAT3, PGD, RAB6B, MAOB, NCSTN, TIMM13, DDX17, TMEM245, ETFB, OGDH, GEMIN5, NAPRT, DHX15, ESYT2, RIDA, PAFAH1B3, DAD1, GALNT2, EMILIN1, RBM15, ALG12, NCALD, HIBCH, PCYOX1, THYN1, ERLIN1, SERINC1, SSR1, ARPC2, HADHA, NES, GOSR2, IGFBP5, ENDOD1, ENDOG, MBLAC2, ANXA1, SLC25A24, CISD2, RAB24, EIF3G, LXN, GAS1, ITGA6, COL5A2, ARF6, ITGB3, NAGA, ALPK3, CRB2, SNX3, AIFM1, SRM, GOPC, MYLK, NUDT1, EDNRA, PSMA4, MVK, TPP1, PSMD10, WBP11, CYB561D2, FIP1L1, TMEM41A, PSME2, NEK9, NASP, STX7, NME4, HSPA12B, MRPL38, FUBP3, CTPS1, FKBP1A, NPHS1, MACROH2A1, GLYR1, PPIG, CELF2, NDUFA6, KIAA1210, SEC61B, VAMP8, PCOLCE, TP53I3, SRSF1, OXA1L, CNTNAP1, EIF4G3, PTPN1, SLC25A1, UQCRC2, BANF1, YWHAQ, DPM1, KHSRP, GLOD4, GPC4, HPRT1, AKT1S1, LOXL2, PAPSS1, MRTO4, NUP153, TRAP1, THSD7A, EBNA1BP2, ABCE1, EFNB1, MARCKS, SPOCK2, MRPL16, AAK1, ACSF3, F11R, PLCG2, NOP58, NOL9, SEC24B, CACNA2D2, BPHL, ACAA1, PALM, CEP135, UBFD1, SUCLG1, TRMT112, ACSS3, CDC42EP4, FHL3, MGST2, PGM3, HSPA12A, CAND1, NAGK, THOC6, NDUFA10, GDI2, GNB4, PDK3, GMDS, TMEM87A, TPR, CRTAP, UBA6, YTHDC1, DDX18, COL3A1, FAF2, RPL13, STOML2, ECHDC3, PITPNB, TMPO, MALT1, FZD2, POLD3, VDAC1, MRPL43, SYNPO2, SCRN1, SLC27A2, NDUFS1, P3H2, MAGI2, MDK, NAE1, USO1, SMYD3, GPC3, DHRS7B, POGLUT2, ECI1, SUPT6H, PRUNE1, SLC16A3, TGFBI, HNRNPDL, SFPQ, CPD, HSDL1, MRPL17, ACAT1, NDUFS6, THRAP3, COX5B, AIF1L, NONO, DGAT1, CLU, SCCPDH, DUT, VSNL1, DNAJC11, NDUFV3, CALU, KRT18, TMEM119, LIG3, FTH1, UBE2V2, IRF2BP2, NTM, PC, NCAM1, ZNF362, CDC5L, ACAA2, ARHGAP28, RAB21
Column: jciinsight-11-194759-s143.xlsx-Supplemental_Table_3-Unnamed_14

Paper: PMC12892906 (part 1 of 2)
